Paper: PMC12032416
Gene lists read by software from the paper's tables and supplementary files (Rummagene). Names were converted to human gene symbols, whatever the organism studied; row order is not kept.

Column: 41467_2025_59339_MOESM1_ESM.pdf-2-MHC-II
Genes (13): HLA-DMA, HLA-DMB, HLA-DOA, HLA-DOB, HLA-DPA1, HLA-DPB1, HLA-DQA1, HLA-DQA2, HLA-DQB1, HLA-DQB2, HLA-DRA, HLA-DRB1, HLA-DRB5

Column: 41467_2025_59339_MOESM1_ESM.pdf-2-M1_Polarization
Genes (21): CCL5, CCR7, CD40, CD80, CD86, CXCL10, CXCL11, CXCL9, FCGR1A, IDO1, IL12A, IL12B, IL1A, IL1B, IL23A, IL6, IRF1, IRF5, KYNU, NOS2, TNF

Column: 41467_2025_59339_MOESM1_ESM.pdf-2-M2_Polarization
Genes (49): ARG1, ARG2, CCL13, CCL17, CCL18, CCL20, CCL22, CCL24, CCL4, CD163, CD200R1, CD274, CD276, CLEC7A, CSF1R, CTSA, CTSB, CTSD, EGF, FASLG, FCER2, FCGR2A, FCGR2B, FN1, IL10, IL1R2, IL1RN, IL4R, IRF4, LYVE1, MARCO, MMP14, MMP19, MMP9, MRC1, MSR1, NRP2, PDCD1LG2, TGFB1, TGFB2, TGFB3, TNFSF12, TNFSF8, VEGFA, VEGFB, VEGFC, VEGFD, VTCN1, WNT7B

Column: 41467_2025_59339_MOESM3_ESM.xlsx-all_genes_differ_stat_xls_1-Unnamed_1
Genes (1307): A2M, ABHD14B, ABHD17A, ABLIM1, ABRACL, ACAA1, ACADVL, ACAP1, ACAP2, ACP5, ACTB, ACTN4, ACTR2, ADA2, ADD3, ADGRE5, ADI1, ADIPOR1, ADIRF, ADISSP, AFF3, AGR2, AGTRAP, AHNAK, AIF1, AIP, AK2, AKAP9, AKIRIN2, AKNA, AKR1A1, AKR1B10, AKR7A3, ALDH1A1, ALDH2, ALDOA, ALOX5, ALOX5AP, ANAPC11, ANKRD44, ANXA1, ANXA10, ANXA2, ANXA5, ANXA6, AOAH, AP1S2, AP2S1, APBB1IP, APLP2, APMAP, APOBEC3G, APP, APPL1, APRT, AQP3, ARAP1, ARF4, ARF5, ARF6, ARHGAP15, ARHGAP30, ARHGAP45, ARHGAP9, ARHGDIB, ARHGEF1, ARID5B, ARL4C, ARL6IP5, ARL8B, ARPC1B, ARPC3, ARPC4, ARPC5, ARPC5L, ARRB2, ASAH1, ASGR1, ATF3, ATF4, ATG16L2, ATG3, ATM, ATOX1, ATP1B1, ATP2B1, ATP5F1E, ATP5IF1, ATP5MC1, ATP5MC2, ATP5MC3, ATP5ME, ATP5MF, ATP5MJ, ATP5MK, ATP5PF, ATP6AP2, ATP6V0B, ATP6V0C, ATP6V0D1, ATP6V0E1, ATP6V1B2, ATP6V1F, B2M, BACH1, BAG1, BANK1, BASP1, BBLN, BCAP31, BCAS2, BCAS4, BCL11B, BCL2A1, BCL7C, BEX3, BID, BIN1, BIN2, BIRC3, BLK, BLNK, BLOC1S1, BLOC1S2, BLVRA, BLVRB, BNIP2, BNIP3L, BRI3, BSG, BST2, BTF3L4, BTG1, BTG2, BTK, BTN3A2, BUB3, BZW1, C12orf57, C12orf75, C19orf33, C19orf38, C1orf162, C5AR1, C9orf78, CA2, CALCOCO2, CALHM6, CALM1, CALM2, CAMK4, CAMTA1, CAPG, CAPNS1, CAPZA2, CARD16, CARHSP1, CASP1, CASP4, CAST, CAT, CBR1, CCDC107, CCDC50, CCDC85B, CCL4, CCL5, CCND3, CCR7, CD14, CD151, CD19, CD2, CD22, CD24, CD247, CD27, CD300A, CD302, CD320, CD33, CD36, CD37, CD3D, CD3E, CD3G, CD4, CD40, CD44, CD47, CD48, CD5, CD52, CD53, CD55, CD59, CD6, CD63, CD68, CD69, CD7, CD72, CD74, CD79A, CD79B, CD81, CD82, CD83, CD86, CD8A, CD8B, CD9, CD96, CD99, CDA, CDC25B, CDC42EP3, CDC42SE1, CDC42SE2, CDKN1A, CDKN1B, CDKN2D, CEBPB, CEBPD, CELF2, CENPX, CFD, CFP, CHCHD10, CHCHD5, CHMP2A, CHMP4B, CHMP5, CIAO2A, CIMAP1B, CISD3, CKLF, CLDN18, CLDND1, CLEC12A, CLEC2B, CLEC2D, CLEC4A, CLEC7A, CLIC1, CLPP, CLTA, CLTB, CMC1, CMTM6, CMTM7, CNIH4, CNN2, CNPY3, COA3, COMT, CORO1A, CORO1B, COTL1, COX17, COX5A, COX5B, COX6B1, COX7A2, COX7B, COX8A, COXFA4, CPNE1, CPPED1, CPVL, CREG1, CREM, CRIP2, CRTAP, CSF1R, CSF3R, CSNK2B, CST3, CST7, CSTA, CSTB, CTNNA1, CTSA, CTSB, CTSC, CTSD, CTSE, CTSH, CTSS, CTSW, CTSZ, CUX1, CXCL17, CXCR4, CXXC5, CYB561A3, CYB5A, CYB5R3, CYBA, CYBB, CYC1, CYFIP2, CYLD, CYSTM1, CYTH1, CYTIP, DBNL, DCK, DDT, DDX21, DDX24, DDX5, DDX6, DECR1, DEF6, DENND10, DENND2D, DERL3, DGKZ, DHRS4, DHRS7, DMXL2, DNAJA1, DNAJB1, DNAJC4, DNPH1, DOCK2, DOCK8, DOK2, DPM3, DPYD, DRAM2, DSTN, DUSP1, DUSP2, DUSP6, DUT, DYNLL1, DYNLT1, EAF2, EEF1A1, EEF1B2, EEF1D, EEF1G, EFHD2, EGR1, EHBP1L1, EIF3G, EIF4A1, EIF4A3, EIF4E2, EIF4EBP1, ELF3, ELOB, ELOVL5, EMB, EMD, EMP3, ENY2, EPB41, EPC1, EPN1, EPSTI1, ERICH1, ERLEC1, ESD, ETFB, ETHE1, ETS1, EVI2B, EVL, EZR, FABP5, FAM107B, FAM162A, FAM177A1, FAM3B, FBXL5, FBXW5, FCER1G, FCER2, FCGR2A, FCGRT, FCMR, FCN1, FCRLA, FDPS, FERMT3, FGFBP2, FGFR1OP2, FGL2, FGR, FKBP11, FKBP1A, FKBP2, FLI1, FLNA, FLT3LG, FMNL1, FNBP4, FNTA, FOS, FOSB, FPR1, FTH1, FTL, FXYD3, FXYD5, FYB1, FYN, G3BP2, GABARAP, GADD45B, GAPDH, GBP2, GBP5, GCA, GCC2, GDI2, GIMAP1, GIMAP2, GIMAP4, GIMAP7, GKN1, GKN2, GLIPR1, GLIPR2, GLRX, GLUL, GMFG, GNAI2, GNB2, GNG10, GNG2, GNG5, GNG7, GNLY, GNPTG, GOLGA4, GOLGB1, GOLM1, GPBAR1, GPR183, GPR65, GPSM3, GPX1, GPX2, GPX4, GRB2, GRINA, GRK2, GRK6, GRN, GSN, GSTK1, GSTO1, GSTP1, GTF2B, GTF2I, GTF3A, GYPC, GZMA, GZMB, GZMH, GZMM, H1-0, H1-10, H1-4, H2AJ, H2AZ1, H2AZ2, H3-3A, H4C3, HACD4, HADHA, HADHB, HCK, HCST, HDLBP, HEBP1, HEBP2, HERPUD1, HEXB, HIF1A, HIGD2A, HINT2, HK3, HLA-A, HLA-B, HLA-C, HLA-DMA, HLA-DMB, HLA-DOB, HLA-DPA1, HLA-DPB1, HLA-DQA1, HLA-DQB1, HLA-DRA, HLA-DRB1, HLA-DRB5, HLA-E, HLA-F, HM13, HMGB1, HMGB2, HMGN1, HMOX1, HMOX2, HNMT, HNRNPA0, HNRNPA1, HNRNPAB, HNRNPDL, HOPX, HPGD, HSBP1, HSD17B11, HSP90AA1, HSP90B1, HSPA1A, HSPA1B, HSPA8, HSPB1, HSPE1, HVCN1, ICAM2, ICAM3, ID1, ID2, ID3, IDH3G, IER2, IER3, IFI16, IFI27, IFI30, IFI35, IFI6, IFITM1, IFITM2, IFITM3, IFNGR1, IFNGR2, IGFBP2, IGFBP4, IGFBP7, IGFLR1, IGLL5, IGSF6, IK, IKZF1, IKZF3, IL10RA, IL16, IL17RA, IL2RG, IL32, IL7R, IMP3, IMPDH1, IQGAP1, IRAK3, IRF7, IRF8, ISG20, ITGA4, ITGB1, ITGB2, ITGB7, ITK, ITM2A, ITM2B, ITSN2, JAK1, JAML, JCHAIN, JMJD1C, JOSD2, JPT1, JUN, JUND, KCTD12, KDELR1, KDELR2, KIF2A, KLF10, KLF2, KLF3, KLF4, KLRB1, KLRD1, KLRK1, KMT2A, KRT18, KRT19, KRT8, KTN1, LACTB, LAMP1, LAMTOR1, LAMTOR2, LAMTOR4, LAMTOR5, LAP3, LAPTM4A, LAPTM5, LAT2, LBH, LCK, LCP1, LCP2, LDHB, LDLRAP1, LEF1, LEPROTL1, LFNG, LGALS1, LGALS2, LGALS3, LGALS3BP, LGALS4, LGALS9, LILRA2, LILRA5, LILRB2, LILRB3, LIMD2, LIME1, LIMS1, LIPF, LITAF, LMAN1, LMBRD1, LMNA, LMO2, LNPEP, LPXN, LRP1, LRRC25, LRRFIP1, LSM10, LSM6, LSP1, LSR, LST1, LTA4H, LTB, LY6E, LY86, LY9, LY96, LYAR, LYN, LYST, LYZ, M6PR, MACROH2A1, MAFB, MAN2B1, MANF, MAP2K2, MAPKAPK3, MARCKS, MARCKSL1, MAT2B, MATK, MATR3, MAX, MAZ, MBD2, MBD4, MBNL1, MBP, MCL1, MCUB, MDK, MEAF6, MED10, MEF2C, MEGF9, METTL9, MFNG, MFSD1, MGAT1, MGAT4A, MGMT, MGST1, MGST3, MIS18BP1, MLEC, MLPH, MLX, MNDA, MOB1A, MPC2, MPEG1, MPP1, MPST, MRFAP1L1, MRPL14, MRPL23, MRPL27, MRPL33, MRPL41, MRPL51, MRPL52, MS4A1, MS4A6A, MS4A7, MSN, MSRB1, MT1E, MT1F, MT1G, MT1X, MT2A, MTDH, MTMR14, MTPN, MUC1, MUC5AC, MUCL3, MX1, MYADM, MYD88, MYH9, MYL12A, MYL6, MYO1F, MYO1G, MZB1, MZT2A, MZT2B, NAA38, NAAA, NADK, NAGK, NAIP, NAMPT, NANS, NAP1L1, NAP1L4, NBPF26, NCF1, NCF2, NCF4, NCKAP1L, NCOA3, NCOA4, NDFIP1, NDUFA1, NDUFA11, NDUFA6, NDUFB1, NDUFB3, NDUFB5, NDUFB6, NDUFB7, NDUFC1, NDUFS5, NDUFS6, NENF, NFE2, NFE2L2, NFKBIA, NFKBIZ, NHERF1, NHERF2, NIBAN3, NICOL1, NINJ1, NKG7, NOP10, NOP53, NOSIP, NPC2, NPDC1, NPM1, NQO1, NR4A1, NR4A2, NRGN, NUCB2, NUCKS1, NUDT16, NUP214, OAS1, OAZ1, OCIAD2, ODC1, OGFR, OPTN, ORAI1, OS9, OSBPL8, OSTF1, P4HB, PAK1, PAK2, PARP1, PARP8, PARVG, PAXX, PBXIP1, PCBD1, PCBP1, PCED1B, PDCD4, PDE4B, PDIA4, PDLIM1, PECAM1, PET100, PFDN5, PFN1, PGA3, PGA5, PGAM1, PGC, PGD, PGLS, PHGR1, PHPT1, PIK3IP1, PIK3R1, PILRA, PIM1, PIM2, PIN1, PIP4K2A, PKM, PKN1, PLAAT4, PLAUR, PLBD1, PLD3, PLEC, PLEK, PLEKHO1, PLP2, PLPP1, PLPP5, PLSCR1, PNKD, PNRC1, POLD4, POLE4, POLR2I, POLR2L, POLR3GL, POU2AF1, POU2F2, PPA1, PPDPF, PPM1K, PPP1R10, PPP1R15A, PPP1R18, PPP1R2, PPP2R5C, PPT1, PRAM1, PRDX1, PRDX2, PRDX3, PRDX4, PRDX5, PRELID1, PRF1, PRKACB, PRKAR1A, PRKCB, PRKCD, PRKCH, PRMT2, PRPF38B, PRR13, PSAP, PSCA, PSIP1, PSMA4, PSMB10, PSMB3, PSMB5, PSMC5, PSME2, PTEN, PTMS, PTPN1, PTPN18, PTPN6, PTPRC, PTPRCAP, PTPRE, PTRHD1, PTTG1IP, PUF60, PYCARD, QKI, QSOX1, R3HDM4, RAB10, RAB11A, RAB11FIP1, RAB13, RAB1B, RAB24, RAB31, RAB32, RAB5C, RAB5IF, RAC1, RAC2, RAD21, RALGPS2, RALY, RANBP1, RAP1B, RASAL3, RASGRP2, RASSF1, RASSF2, RASSF5, RBL2, RBM38, RBM4, RBP7, RCAN3, RCSD1, REEP5, REG1A, REL, RESF1, REST, RETN, REX1BD, RGCC, RGS10, RGS19, RGS2, RHOA, RHOB, RHOC, RHOF, RHOG, RHOH, RILPL2, RIN3, RIPOR2, RNASE1, RNASE6, RNASEK, RNASET2, RNF13, RNF130, RNF149, RNF167, RNF181, RNF213, RNF7, RNH1, RNPEPL1, RNPS1, ROMO1, RPL10, RPL10A, RPL11, RPL13, RPL14, RPL19, RPL21, RPL22L1, RPL23A, RPL3, RPL30, RPL32, RPL34, RPL35A, RPL37, RPL38, RPL4, RPL5, RPL6, RPS10, RPS12, RPS14, RPS15A, RPS18, RPS2, RPS21, RPS25, RPS26, RPS27, RPS27A, RPS27L, RPS29, RPS3, RPS3A, RPS4X, RPS6, RPSA, RRBP1, RTN3, RTN4, RUNX3, S100A10, S100A11, S100A12, S100A13, S100A4, S100A6, S100A8, S100A9, S100P, S1PR1, S1PR4, SAMD3, SAMHD1, SARAF, SASH3, SAT1, SAT2, SBDS, SCIMP, SCP2, SCPEP1, SDCBP, SDHB, SEC11A, SEC11C, SEC61G, SEC62, SEL1L3, SELENOK, SELENOM, SELENOP, SELENOS, SELENOW, SELL, SELPLG, SEM1, SEPTIN1, SEPTIN6, SEPTIN7, SEPTIN9, SERF2, SERP1, SERPINA1, SERPINB1, SERPINB6, SERTAD1, SF3A1, SF3A2, SF3B5, SFT2D1, SH2D2A, SH3BGRL, SH3BGRL3, SH3BP1, SH3GLB1, SH3KBP1, SHFL, SHISA5, SHKBP1, SHMT2, SIGIRR, SIT1, SKAP1, SKAP2, SLC11A1, SLC25A5, SLC2A3, SLC31A2, SLC38A1, SLC38A2, SLC7A7, SLFN5, SLIRP, SLPI, SMAP2, SMARCB1, SMCO4, SMIM14, SMIM22, SMS, SNAP23, SNRPA, SNRPD2, SNRPN, SNX10, SNX2, SNX3, SOCS3, SOX4, SP100, SP110, SP140, SPARC, SPARCL1, SPATS2L, SPCS2, SPG21, SPI1, SPIB, SPINK1, SPINT2, SPN, SPOCK2, SPSB3, SPTAN1, SPTBN1, SQOR, SQSTM1, SRA1, SRGN, SRSF5, SSBP4, SSR2, SSR3, SSR4, STARD10, STAT1, STAT6, STK10, STK17A, STK38, STK4, STMN1, STMP1, STX10, STX11, STX7, STXBP2, SULT1A1, SUN2, SUPT4H1, SWAP70, SYK, SYNE2, SYNGR2, SYNRG, SYPL1, SYTL1, SYVN1, TAF1D, TAGAP, TALDO1, TAP1, TBC1D10C, TBXAS1, TC2N, TCEA1, TCF4, TCF7, TCIRG1, TCL1A, TECR, TENT5C, TES, TESC, TFF1, TFF2, TGFB1, TGFBI, TGFBR2, TGOLN2, THEMIS2, TIMM8B, TIMP1, TIMP2, TIPE2, TKT, TLE5, TLN1, TM4SF1, TM9SF2, TM9SF3, TMBIM4, TMC6, TMEM123, TMEM141, TMEM14C, TMEM167A, TMEM176A, TMEM176B, TMEM179B, TMEM205, TMEM219, TMEM238, TMEM243, TMEM35B, TMEM54, TMEM59, TMSB10, TNFAIP2, TNFAIP3, TNFAIP8, TNFRSF13C, TNFRSF14, TNFRSF1A, TNFRSF1B, TNFSF10, TNFSF13, TNFSF13B, TOB1, TOMM7, TPD52, TPI1, TPM1, TPM4, TPP1, TPST2, TRABD, TRAF3IP3, TRAPPC5, TRAPPC6A, TRMT1, TSC22D1, TSC22D3, TSC22D4, TSEN34, TSPAN13, TSPAN3, TSPAN8, TSPO, TST, TSTD1, TUBA1A, TUBA1B, TUBA1C, TUBA4A, TUBB, TUBB4B, TUT4, TXN, TXNDC17, TXNIP, TYMP, TYROBP, UBA2, UBALD2, UBB, UBE2D1, UBE2D2, UBE2J1, UBE2L6, UBE2N, UBE2R2, UBE2S, UBE2V1, UBXN11, UNC119, UPP1, UQCC2, UQCR10, UQCR11, UQCRC1, UQCRQ, USP15, USP3, UVRAG, VAMP5, VAMP8, VASP, VCAN, VDAC1, VIM, VMA21, VMP1, VOPP1, VPREB3, VPS29, VPS35, VSIG1, VSIG2, VSIR, WARS1, WAS, WASF2, WDR1, WIPF1, WSB1, XAF1, XRN2, YBX1, YBX3, YIPF3, YPEL3, YPEL5, YWHAE, YWHAH, YWHAQ, ZAP70, ZBED11, ZC3HAV1, ZCCHC7, ZEB2, ZFAND5, ZFAND6, ZFP36, ZFP36L2, ZNF106, ZNF331, ZNF385A, ZNF428, ZNHIT1, ZYX

Column: 41467_2025_59339_MOESM3_ESM.xlsx-all_genes_differ_stat_xls_1-Unnamed_2
Genes (1323): A2M, ABHD14B, ABHD17A, ABLIM1, ABRACL, ACAA1, ACADVL, ACAP1, ACAP2, ACP5, ACTB, ACTN4, ACTR2, ADA2, ADD3, ADGRE5, ADI1, ADIPOR1, ADIRF, ADISSP, AFF3, AGR2, AGTRAP, AHNAK, AIF1, AIP, AK2, AKAP9, AKIRIN2, AKNA, AKR1A1, AKR1B10, AKR7A3, ALDH1A1, ALDH2, ALDOA, ALOX5, ALOX5AP, ANAPC11, ANKRD44, ANXA1, ANXA10, ANXA2, ANXA5, ANXA6, AOAH, AP1S2, AP2S1, APBB1IP, APLP2, APMAP, APOBEC3G, APP, APPL1, APRT, AQP3, ARAP1, ARF4, ARF5, ARF6, ARHGAP15, ARHGAP30, ARHGAP45, ARHGAP9, ARHGDIB, ARHGEF1, ARID5B, ARL4C, ARL6IP5, ARL8B, ARPC1B, ARPC3, ARPC4, ARPC5, ARPC5L, ARRB2, ASAH1, ASGR1, ATF3, ATF4, ATG16L2, ATG3, ATM, ATOX1, ATP1B1, ATP2B1, ATP5F1E, ATP5IF1, ATP5MC1, ATP5MC2, ATP5MC3, ATP5ME, ATP5MF, ATP5MJ, ATP5MK, ATP5PF, ATP6AP2, ATP6V0B, ATP6V0C, ATP6V0D1, ATP6V0E1, ATP6V1B2, ATP6V1F, B2M, BACH1, BAG1, BANK1, BASP1, BBLN, BCAP31, BCAS2, BCAS4, BCL11B, BCL2A1, BCL7C, BEX3, BID, BIN1, BIN2, BIRC3, BLK, BLNK, BLOC1S1, BLOC1S2, BLVRA, BLVRB, BNIP2, BNIP3L, BRI3, BSG, BST2, BTF3L4, BTG1, BTG2, BTK, BTN3A2, BUB3, BZW1, C12orf57, C12orf75, C19orf33, C19orf38, C1orf162, C5AR1, C9orf78, CA2, CALCOCO2, CALHM6, CALM1, CALM2, CAMK4, CAMTA1, CAPG, CAPNS1, CAPZA2, CARD16, CARHSP1, CASP1, CASP4, CAST, CAT, CBR1, CCDC107, CCDC50, CCDC85B, CCL4, CCL5, CCND3, CCR7, CD14, CD151, CD19, CD2, CD22, CD24, CD247, CD27, CD300A, CD302, CD320, CD33, CD36, CD37, CD3D, CD3E, CD3G, CD4, CD40, CD44, CD47, CD48, CD5, CD52, CD53, CD55, CD59, CD6, CD63, CD68, CD69, CD7, CD72, CD74, CD79A, CD79B, CD81, CD82, CD83, CD86, CD8A, CD8B, CD9, CD96, CD99, CDA, CDC25B, CDC42EP3, CDC42SE1, CDC42SE2, CDKN1A, CDKN1B, CDKN2D, CEBPB, CEBPD, CELF2, CENPX, CFD, CFP, CHCHD10, CHCHD5, CHMP2A, CHMP4B, CHMP5, CIAO2A, CIMAP1B, CISD3, CKLF, CLDN18, CLDND1, CLEC12A, CLEC2B, CLEC2D, CLEC4A, CLEC7A, CLIC1, CLPP, CLTA, CLTB, CMC1, CMTM6, CMTM7, CNIH4, CNN2, CNPY3, COA3, COMT, CORO1A, CORO1B, COTL1, COX17, COX5A, COX5B, COX6B1, COX7A2, COX7B, COX8A, COXFA4, CPNE1, CPPED1, CPVL, CREG1, CREM, CRIP2, CRTAP, CSF1R, CSF3R, CSNK2B, CST3, CST7, CSTA, CSTB, CTNNA1, CTSA, CTSB, CTSC, CTSD, CTSE, CTSH, CTSS, CTSW, CTSZ, CUX1, CXCL17, CXCR4, CXXC5, CYB561A3, CYB5A, CYB5R3, CYBA, CYBB, CYC1, CYFIP2, CYLD, CYSTM1, CYTH1, CYTIP, DBNL, DCK, DDT, DDX21, DDX24, DDX5, DDX6, DECR1, DEF6, DENND10, DENND2D, DERL3, DGKZ, DHRS4, DHRS7, DMXL2, DNAJA1, DNAJB1, DNAJC4, DNPH1, DOCK2, DOCK8, DOK2, DPM3, DPYD, DRAM2, DSTN, DUSP1, DUSP2, DUSP6, DUT, DYNLL1, DYNLT1, EAF2, EEF1A1, EEF1B2, EEF1D, EEF1G, EFHD2, EGR1, EHBP1L1, EIF3G, EIF4A1, EIF4A3, EIF4E2, EIF4EBP1, ELF3, ELOB, ELOVL5, EMB, EMD, EMP3, ENY2, EPB41, EPC1, EPN1, EPSTI1, ERICH1, ERLEC1, ESD, ETFB, ETHE1, ETS1, EVI2B, EVL, EZR, FABP5, FAM107B, FAM162A, FAM177A1, FAM3B, FBXL5, FBXW5, FCER1G, FCER2, FCGR2A, FCGRT, FCMR, FCN1, FCRLA, FDPS, FERMT3, FGFBP2, FGFR1OP2, FGL2, FGR, FKBP11, FKBP1A, FKBP2, FLI1, FLNA, FLT3LG, FMNL1, FNBP4, FNTA, FOS, FOSB, FPR1, FTH1, FTL, FXYD3, FXYD5, FYB1, FYN, G3BP2, GABARAP, GADD45B, GAPDH, GBP2, GBP5, GCA, GCC2, GDI2, GIMAP1, GIMAP2, GIMAP4, GIMAP7, GKN1, GKN2, GLIPR1, GLIPR2, GLRX, GLUL, GMFG, GNAI2, GNB2, GNG10, GNG2, GNG5, GNG7, GNLY, GNPTG, GOLGA4, GOLGB1, GOLM1, GPBAR1, GPR183, GPR65, GPSM3, GPX1, GPX2, GPX4, GRB2, GRINA, GRK2, GRK6, GRN, GSN, GSTK1, GSTO1, GSTP1, GTF2B, GTF2I, GTF3A, GYPC, GZMA, GZMB, GZMH, GZMM, H1-0, H1-10, H1-4, H2AJ, H2AZ1, H2AZ2, H3-3A, H4C3, HACD4, HADHA, HADHB, HCK, HCST, HDLBP, HEBP1, HEBP2, HERPUD1, HEXB, HIF1A, HIGD2A, HINT2, HK3, HLA-A, HLA-B, HLA-C, HLA-DMA, HLA-DMB, HLA-DOB, HLA-DPA1, HLA-DPB1, HLA-DQA1, HLA-DQB1, HLA-DRA, HLA-DRB1, HLA-DRB5, HLA-E, HLA-F, HM13, HMGB1, HMGB2, HMGN1, HMOX1, HMOX2, HNMT, HNRNPA0, HNRNPA1, HNRNPAB, HNRNPDL, HOPX, HPGD, HSBP1, HSD17B11, HSP90AA1, HSP90B1, HSPA1A, HSPA1B, HSPA8, HSPB1, HSPE1, HVCN1, ICAM2, ICAM3, ID1, ID2, ID3, IDH3G, IER2, IER3, IFI16, IFI27, IFI30, IFI35, IFI6, IFITM1, IFITM2, IFITM3, IFNGR1, IFNGR2, IGFBP2, IGFBP4, IGFBP7, IGFLR1, IGLL5, IGSF6, IK, IKZF1, IKZF3, IL10RA, IL16, IL17RA, IL2RG, IL32, IL7R, IMP3, IMPDH1, IQGAP1, IRAK3, IRF7, IRF8, ISG20, ITGA4, ITGB1, ITGB2, ITGB7, ITK, ITM2A, ITM2B, ITSN2, JAK1, JAML, JCHAIN, JMJD1C, JOSD2, JPT1, JUN, JUND, KCTD12, KDELR1, KDELR2, KIF2A, KLF10, KLF2, KLF3, KLF4, KLRB1, KLRD1, KLRK1, KMT2A, KRT18, KRT19, KRT8, KTN1, LACTB, LAMP1, LAMTOR1, LAMTOR2, LAMTOR4, LAMTOR5, LAP3, LAPTM4A, LAPTM5, LAT2, LBH, LCK, LCP1, LCP2, LDHB, LDLRAP1, LEF1, LEPROTL1, LFNG, LGALS1, LGALS2, LGALS3, LGALS3BP, LGALS4, LGALS9, LILRA2, LILRA5, LILRB2, LILRB3, LIMD2, LIME1, LIMS1, LIPF, LITAF, LMAN1, LMBRD1, LMNA, LMO2, LNPEP, LPXN, LRP1, LRRC25, LRRFIP1, LSM10, LSM6, LSP1, LSR, LST1, LTA4H, LTB, LY6E, LY86, LY9, LY96, LYAR, LYN, LYST, LYZ, M6PR, MACROH2A1, MAFB, MAN2B1, MANF, MAP2K2, MAPKAPK3, MARCKS, MARCKSL1, MAT2B, MATK, MATR3, MAX, MAZ, MBD2, MBD4, MBNL1, MBP, MCL1, MCUB, MDK, MEAF6, MED10, MEF2C, MEGF9, METTL9, MFNG, MFSD1, MGAT1, MGAT4A, MGMT, MGST1, MGST3, MIS18BP1, MLEC, MLPH, MLX, MNDA, MOB1A, MPC2, MPEG1, MPP1, MPST, MRFAP1L1, MRPL14, MRPL23, MRPL27, MRPL33, MRPL41, MRPL51, MRPL52, MS4A1, MS4A6A, MS4A7, MSN, MSRB1, MT-ATP6, MT-ATP8, MT-CO1, MT-CO2, MT-CO3, MT-CYB, MT-ND1, MT-ND2, MT-ND3, MT-ND4, MT-ND4L, MT-ND5, MT-ND6, MT1E, MT1F, MT1G, MT1X, MT2A, MTDH, MTMR14, MTPN, MUC1, MUC5AC, MUCL3, MX1, MYADM, MYD88, MYH9, MYL12A, MYL6, MYO1F, MYO1G, MZB1, MZT2A, MZT2B, NAA38, NAAA, NADK, NAGK, NAIP, NAMPT, NANS, NAP1L1, NAP1L4, NBPF26, NCF1, NCF2, NCF4, NCKAP1L, NCOA3, NCOA4, NCOR2, NDFIP1, NDUFA1, NDUFA11, NDUFA6, NDUFB1, NDUFB3, NDUFB5, NDUFB6, NDUFB7, NDUFC1, NDUFS5, NDUFS6, NENF, NFE2, NFE2L2, NFKBIA, NFKBIZ, NHERF1, NHERF2, NIBAN3, NICOL1, NINJ1, NKG7, NOP10, NOP53, NOSIP, NPC2, NPDC1, NPM1, NQO1, NR4A1, NR4A2, NRGN, NUCB2, NUCKS1, NUDT16, NUP214, OAS1, OAZ1, OCIAD2, ODC1, OGFR, OPTN, ORAI1, OS9, OSBPL8, OSTF1, P4HB, PAK1, PAK2, PARP1, PARP8, PARVG, PAXX, PBXIP1, PCBD1, PCBP1, PCED1B, PDCD4, PDE4B, PDIA4, PDLIM1, PECAM1, PET100, PFDN5, PFN1, PGA3, PGA5, PGAM1, PGC, PGD, PGLS, PHGR1, PHPT1, PIK3IP1, PIK3R1, PILRA, PIM1, PIM2, PIN1, PIP4K2A, PKM, PKN1, PLAAT4, PLAUR, PLBD1, PLD3, PLEC, PLEK, PLEKHO1, PLP2, PLPP1, PLPP5, PLSCR1, PNKD, PNRC1, POLD4, POLE4, POLR2I, POLR2L, POLR3GL, POU2AF1, POU2F2, PPA1, PPDPF, PPM1K, PPP1R10, PPP1R15A, PPP1R18, PPP1R2, PPP2R5C, PPT1, PRAM1, PRDX1, PRDX2, PRDX3, PRDX4, PRDX5, PRELID1, PRF1, PRKACB, PRKAR1A, PRKCB, PRKCD, PRKCH, PRMT2, PRPF38B, PRR13, PSAP, PSCA, PSIP1, PSMA4, PSMB10, PSMB3, PSMB5, PSMC5, PSME2, PTEN, PTMS, PTPN1, PTPN18, PTPN6, PTPRC, PTPRCAP, PTPRE, PTRHD1, PTTG1IP, PUF60, PYCARD, QKI, QSOX1, R3HDM4, RAB10, RAB11A, RAB11FIP1, RAB13, RAB1B, RAB24, RAB31, RAB32, RAB5C, RAB5IF, RAC1, RAC2, RAD21, RALGPS2, RALY, RANBP1, RAP1B, RASAL3, RASGRP2, RASSF1, RASSF2, RASSF5, RBL2, RBM38, RBM4, RBP7, RCAN3, RCSD1, REEP5, REG1A, REL, RESF1, REST, RETN, REX1BD, RGCC, RGS10, RGS19, RGS2, RHOA, RHOB, RHOC, RHOF, RHOG, RHOH, RILPL2, RIN3, RIPOR2, RNASE1, RNASE6, RNASEK, RNASET2, RNF13, RNF130, RNF149, RNF167, RNF181, RNF213, RNF7, RNH1, RNPEPL1, RNPS1, ROMO1, RPL10, RPL10A, RPL11, RPL13, RPL14, RPL19, RPL21, RPL22L1, RPL23A, RPL3, RPL30, RPL32, RPL34, RPL35A, RPL37, RPL38, RPL4, RPL5, RPL6, RPS10, RPS12, RPS14, RPS15A, RPS18, RPS2, RPS21, RPS25, RPS26, RPS27, RPS27A, RPS27L, RPS29, RPS3, RPS3A, RPS4X, RPS6, RPSA, RRBP1, RTN3, RTN4, RUNX3, S100A10, S100A11, S100A12, S100A13, S100A4, S100A6, S100A8, S100A9, S100P, S1PR1, S1PR4, SAMD3, SAMHD1, SARAF, SASH3, SAT1, SAT2, SBDS, SCIMP, SCNM1, SCP2, SCPEP1, SDCBP, SDHB, SEC11A, SEC11C, SEC61G, SEC62, SEL1L3, SELENOK, SELENOM, SELENOP, SELENOS, SELENOW, SELL, SELPLG, SEM1, SEPTIN1, SEPTIN6, SEPTIN7, SEPTIN9, SERF2, SERP1, SERPINA1, SERPINB1, SERPINB6, SERTAD1, SF3A1, SF3A2, SF3B5, SFT2D1, SH2D2A, SH3BGRL, SH3BGRL3, SH3BP1, SH3GLB1, SH3KBP1, SHFL, SHISA5, SHKBP1, SHMT2, SIGIRR, SIT1, SKAP1, SKAP2, SLC11A1, SLC25A5, SLC2A3, SLC31A2, SLC38A1, SLC38A2, SLC7A7, SLFN5, SLIRP, SLPI, SMAP2, SMARCB1, SMCO4, SMIM14, SMIM22, SMS, SNAP23, SNRPA, SNRPD2, SNRPN, SNX10, SNX2, SNX3, SOCS3, SOD2, SOX4, SP100, SP110, SP140, SPARC, SPARCL1, SPATS2L, SPCS2, SPG21, SPI1, SPIB, SPINK1, SPINT2, SPN, SPOCK2, SPSB3, SPTAN1, SPTBN1, SQOR, SQSTM1, SRA1, SRGN, SRSF5, SSBP4, SSR2, SSR3, SSR4, STARD10, STAT1, STAT6, STK10, STK17A, STK38, STK4, STMN1, STMP1, STX10, STX11, STX7, STXBP2, SULT1A1, SUN2, SUPT4H1, SWAP70, SYK, SYNE2, SYNGR2, SYNRG, SYPL1, SYTL1, SYVN1, TAF1D, TAGAP, TALDO1, TAP1, TBC1D10C, TBXAS1, TC2N, TCEA1, TCF4, TCF7, TCIRG1, TCL1A, TECR, TENT5C, TES, TESC, TFF1, TFF2, TGFB1, TGFBI, TGFBR2, TGOLN2, THEMIS2, TIMM8B, TIMP1, TIMP2, TIPE2, TKT, TLE5, TLN1, TM4SF1, TM9SF2, TM9SF3, TMBIM4, TMC6, TMEM123, TMEM141, TMEM14C, TMEM167A, TMEM176A, TMEM176B, TMEM179B, TMEM205, TMEM219, TMEM238, TMEM243, TMEM35B, TMEM54, TMEM59, TMSB10, TNFAIP2, TNFAIP3, TNFAIP8, TNFRSF13C, TNFRSF14, TNFRSF1A, TNFRSF1B, TNFSF10, TNFSF13, TNFSF13B, TOB1, TOMM7, TPD52, TPI1, TPM1, TPM4, TPP1, TPST2, TRABD, TRAF3IP3, TRAPPC5, TRAPPC6A, TRMT1, TSC22D1, TSC22D3, TSC22D4, TSEN34, TSPAN13, TSPAN3, TSPAN8, TSPO, TST, TSTD1, TUBA1A, TUBA1B, TUBA1C, TUBA4A, TUBB, TUBB4B, TUT4, TXN, TXNDC17, TXNIP, TYMP, TYROBP, UBA2, UBALD2, UBB, UBE2D1, UBE2D2, UBE2J1, UBE2L6, UBE2N, UBE2R2, UBE2S, UBE2V1, UBXN11, UNC119, UPP1, UQCC2, UQCR10, UQCR11, UQCRC1, UQCRQ, USP15, USP3, UVRAG, VAMP5, VAMP8, VASP, VCAN, VDAC1, VIM, VMA21, VMP1, VOPP1, VPREB3, VPS29, VPS35, VSIG1, VSIG2, VSIR, WARS1, WAS, WASF2, WDR1, WIPF1, WSB1, XAF1, XRN2, YBX1, YBX3, YIPF3, YPEL3, YPEL5, YWHAE, YWHAH, YWHAQ, ZAP70, ZBED11, ZC3HAV1, ZCCHC7, ZEB2, ZFAND5, ZFAND6, ZFP36, ZFP36L2, ZNF106, ZNF331, ZNF385A, ZNF428, ZNHIT1, ZYX
